Gene lists read by software from the paper's tables and supplementary files (Rummagene). Names were converted to human gene symbols, whatever the organism studied; row order is not kept.

Genes (33): GSDME NLRP6 IL18 IL6 CASP5 PLCG1 CASP6 GSDMC CASP8 TIRAP PJVK NLRP2 NLRP7 CASP1 NOD1 NLRP3 CASP4 GSDMA GPX4 NLRC4 AIM2 NOD2 CASP3 SCAF11 PYCARD CASP9 TNF GSDMD NLRP1 PRKACA ELANE GSDMB IL1B
Column: Data_Sheet_2.xlsx-Table_S1-Table_S1_The_information_of_33_pyroptosis-related_genes_PRGs
Caption: We extracted 33 pyroptosis-related genes (PRGs) from the study of Ye et al. (2021) (**Supplementary Table 1**)  Click here for additional data file

Genes (31): CASP4 ELANE NLRP6 CASP3 NLRP2 CASP5 CASP6 CASP8 IL18 IL1B TNF PLCG1 GSDMB IL6 NOD2 PYCARD GSDMA CASP1 GPX4 SCAF11 NLRC4 CASP9 NLRP7 NOD1 TIRAP NLRP1 NLRP3 AIM2 PRKACA GSDMC GSDMD
Column: Data_Sheet_2.xlsx-Table_S2-Unnamed_3
Caption: We extracted 33 pyroptosis-related genes (PRGs) from the study of Ye et al. (2021) (**Supplementary Table 1**)  Click here for additional data file

Paper: PMC8634266
